Paper: PMC11066266
Gene lists read by software from the paper's tables and supplementary files (Rummagene). Names were converted to human gene symbols, whatever the organism studied; row order is not kept.

Column: fimmu-15-1385762.nxml-Table_4-Name
Genes (5): ITIH3, CST3, HP, FN1, C4B
